Source: Rummagene, which extracts columns of genes from supplementary tables. Genes are given as human symbols even where the study used another organism, and not in the table's order.

Genes (5): GAPDH CCL2 CCL8 CCR2 CCL7
Column: fphar-12-738139.nxml--Gene
Caption: and 1 μl sample cDNA. Sequences of primers used for qPCR are listed in **Table 1**  Primers used in quantitative PCR analysisCCL2CCL7CCL8CCL12CCR2GAPDH

Paper: PMC8489405
